Paper: PMC8602814 (part 1 of 2)
Gene lists read by software from the paper's tables and supplementary files (Rummagene). Names were converted to human gene symbols, whatever the organism studied; row order is not kept.

Column: Table_8.xlsx-Sheet2-Unnamed_7
Caption: PRC2-regulated genes in cancer using Bayesian gene regulatory networks ( Figures 1E, F , **Table S8**)  Click here for additional data file
Genes (26): ATP5F1A, CRTC3, MASTL, SYT7, RERE, SLC5A5, PPIAL4D, MEPCE, TSLIG3B, METTL8, MTF2, DPYSL4, PHIP, SAMTOR, MYO1C, NAA80, POLQ, ATP6V1F, IL32, HYAL3, EVA1C, STK26, RPS15, POU2AF1, ACOXL, KCNMA1

Column: Table_4.xlsx-Sheet1-Unnamed_2
Caption: EZH2 or SUZ12 protein, more than 90% were protein-coding RNAs ( Figure 1A , **Tables S4**)  Click here for additional data file
Genes (2300): SLC39A11, HTR2A, OR13C3, ALDH3B2, P2RY12, GNA14, CLDN18, SLC22A15, GRIA1, RBM11, LCE1F, TRIM48, WDR72, LHX2, APOBEC3H, RIMS3, ASB8, ZFP57, MEP1B, CSRNP3, GUCY2C, OR4F5, IGDCC3, OTX2, DRGX, NAP1L2, OR2D3, TUBA1A, INSRR, ANGPT1, EIF2S2, OR11G2, FGF21, OR2T10, MAPK8IP2, KRTAP5-2, LAMP1, ADRA2B, MCTP2, GDF7, PPARGC1B, FCAMR, LRPPRC, TMEM128, MXRA5, SAMD5, LCP1, TEX15, SPANXN5, F11, WAS, TDRD7, MS4A12, C11orf58, FBXO32, DLGAP3, CHRD, TNP1, ENO4, APLN, SCN1B, GOLPH3, TDRD5, DSC2, GBP5, ABHD1, OR4D6, SPR, GRIK1, B3GNT6, NEURL1, SLC25A25, UBE2S, RCSD1, MYO5B, FHAD1, DMD, HOOK1, SPIC, ESR1, LGR5, RBMX2, PRDM2, PAGE3, ADGRE3, TMEM225, OR5AC2, B3GAT2, JPH4, GPR162, SVOP, LCE3C, NPTXR, TP53INP2, OR7D4, CD80, HORMAD2, SDK1, ZNF322, ZNF292, ZXDA, ANKRD34B, ENG, DCDC2C, NDNF, TMEM150B, IGSF1, NRXN3, ZNF488, TTLL9, PES1, CNTNAP4, TRIM61, TNC, CACNB2, SPNS2, TAS2R7, AZGP1, TRMT9B, LRRC43, NKX6-3, SPATA6, TAL1, ZNF79, SYT5, ISX, PDZD4, BSPH1, CNNM1, GPRC6A, METTL13, OR4S1, ELMOD2, PRPF18, REM1, LTF, FMO1, IL9R, WFDC11, STK33, SIGLEC8, HOPX, UBE2E2, PWP1, PLAAT5, CYS1, TTPA, DAO, MCHR2, NANOG, RNASE8, C1QTNF7, ARMCX2, PGBD2, RYR3, KCNH2, CCL16, OGDHL, FAM228A, PLEKHH2, NPHS2, TAC3, PLCH1, NEURL3, LCN6, NTMT1, IQSEC1, ENPP6, CLPS, PRR5, CMA1, DLC1, TOM1L1, OR52B2, SPAG11B, MCOLN2, OR4N4, CCDC175, KRTAP12-4, MAPDA, OR10C1, PPFIA1, TPSD1, OR4K14, CPN1, HLA-DRA, TMPRSS11F, PPP1R21, CCDC183, ITPRIPL1, UNC13A, SEPTIN4, DHX40, ST3GAL6, FOLR2, MAT1A, SLC17A8, CNMD, YIPF7, BRD7, MLPH, HEMGN, ESRP1, PAGE2B, WNT9B, REEP1, ZHX3, LYSMD2, SCGB1A1, TRPC7, OR4M1, PDE4C, NME9, PPM1J, TRIM40, NOM1, CDC27, MTLN, SYNPO2, NXN, PIP4P2, DRC11, PDK3, BLOC1S2, ZNRF4, LCE3D, ACP4, OR11H6, COL5A3, RARB, SRRM1, EOMES, KLF15, TRPM1, MYH11, DDX4, LRRC75A, SLC43A3, TNFSF4, SP7, RNASEL, COX6B2, KCNIP1, EPO, TGM6, OR10Q1, AMBN, PCDHB4, DNAH2, FABP7, DDX52, CIMIP4, PTPN23, SLC7A9, CECR2, RIPK3, PUM3, GRIN1, LRRC63, SCPEP1, DYRK3, SIRT5, ASS1, ACR, PSD, FGF4, CHODL, SMTNL2, P2RY14, OR7E24, CABP1, GJC1, A3GALT2, OR2G2, SURF2, STAB2, CFAP276, PIK3AP1, GARIN5B, XPR1, PRICKLE1, COL24A1, GLYAT, VN1R5, HTR3B, DSG4, ERVMER34-1, SPACA5, HHATL, SSTR4, SPRED2, CDK5R2, PRG2, MAX, KRTAP1-5, FHL5, HDGFL3, NMU, PDLIM3, TMED9, CGNL1, OR5H6, ZFAT, CYYR1, AIF1L, KCTD1, KDELR3, STOX2, ACSBG1, OR2H1, ARHGEF7, HLA-B, DGKZ, PLD5, MTA1, IL31RA, PCDHGB6, PRM1, TFF3, HMX1, ARAP3, ASIC1, FBXO17, SERPINA9, TMEM17, GPR50, DPYSL5, KCNG2, OR6B1, CACNA1D, MAFB, CHRM1, RNF43, FREM2, SATL1, PRSS1, PCDHA2, TMEM179, POU4F3, RHBDL3, PRB3, CHST15, SPTLC1, TARM1, AMELX, GZMB, PPM1A, C16orf96, TMEM273, FMN2, DENND1A, IL2RA, PGCKA1, ZNF354C, C7orf33, WFDC8, PAG1, PRPH2, GLIPR2, ENPP2, LRGUK, CT45A1, FUT5, RDH8, ZMYND12, MYCL, NDUFB6, CYP26B1, FETUB, EXOC3, PTPN21, GALNT12, HCK, DLX3, TPO, TCAF1, NAGPA, GPHB5, MCTP1, MCC, ZNF285, SCAI, PELI1, ABCC5, CCL25, PROP1, UNC45B, ZFP92, HAND1, MIER2, FGD3, OR2T27, VCAN, ZBTB43, APLP1, LSM14B, SPATA31H1, GIMD1, IL1RAPL2, OR3A3, CC2D2B, RBM46, NKAIN2, DTNA, EIF4E1B, XAGE5, OR51V1, SLC6A5, TBC1D8B, RIMOC1, GPR161, ZNF662, PPP2R2B, DCHS2, ASMT, SCRT1, B4GALNT1, CFAP221, NOTCH4, KCNE1, DACT2, IGBP1, FMNL3, VTCN1, HDHD5, PSTPIP1, AK4, CD44, CYP4B1, OR4F17, EPYC, SLC4A5, F7, RFPL1, LRRC74A, OR2AG2, PAK1, LIAT1, FAM131B, TXNDC5, IZUMO1R, LRRIQ4, FADS6, ZNF704, TMEM65, ESRRG, NANOGNB, CLCA1, LANCL2, OR6M1, VWA3A, SLC4A4, MAK, DGCR6, HRH3, SIGLEC16, TEKT1, SLC25A38, SCUBE3, COX5B, B3GLCT, EFEMP1, ADGRL1, KCNE2, H3-4, SC5D, TM6SF1, SSX1, ZNF777, FRMPD3, OLFML1, CCR9, CLEC11A, IGF2R, RAB9B, KLF8, OR52H1, ITIH1, MYH10, OR5B21, MC2R, PVALB, MAS1, LHX8, COL22A1, SLFN12L, DNAJC11, FSCN3, TNNT1, OR12D3, APOBEC1, CCND3, IGSF5, SLC30A3, OR7C2, JPH3, RND1, LAX1, S100B, CEACAM5, CASZ1, NPY4R, SGPP2, AHSP, PTGES, RNF182, GABRP, SYT17, YPEL4, MRGPRD, TMEM106C, OR1Q1, MARK1, TOR2A, ASB17, BRAF, ZNF692, RAB37, PSMD6, KLF2, CPLX3, ATL1, SH2D3C, BMPER, SAMD12, SP6, SCGB3A1, FRMD5, SLC26A9, GNB4, GPR158, ERCC4, PPP2R3A, PIGZ, IDS, EGFL7, AGXT, FAM178B, SERPINA5, STRA8, SLC35B4, ATL2, CFAP97D1, ELMO1, ASTL, ATP8B2, CEACAM20, HLA-F, SLC8A2, WNT11, ACSM3, DNAL4, PELI3, RIPK4, MRLN, CPN2, ZC3H12B, CEP162, ZSCAN2, C7, CDRT15L2, SCEL, TMCC2, OR5B2, CYP8B1, BMP4, PCP4L1, CLDN14, NXF3, ARHGAP9, NAPSA, DEFB121, PARL, SIGLEC14, B3GNT5, VSX2, RAB6B, TBX10, CYP2B6, NSG2, OR1A2, ZNF595, MLYCD, ZNF556, KRTAP10-6, IP6K3, NCS1, C22orf31, PCDHGB1, RAD21L1, NEURL1B, SHISA7, MAGEB4, XCL2, FXYD6, TAAR2, GSTA5, ST6GALNAC4, SPAG17, OR4F15, FAM76A, EPHB3, PHKA1, NEFH, AMOT, DEFB128, CSHL1, CLEC4M, RABAC1, NR2E1, NRK, S100A7, OCLN, SPMIP5, ZCCHC12, IGSF3, FAM78A, KL, CYTH4, PROX2, C20orf202, BSPRY, IFT27, SOWAHB, SLC22A24, BMPR1B, SLC16A9, H4C7, SERPINE2, DISC1, GPR151, TSHR, ENTPD2, OR6C6, ADORA3, DUSP26, ALG14, BLCAP, MEF2A, KRTAP13-1, RNF112, BEAN1, ITIH2, TMEM229B, PTPRZ1, GAP43, SPZ1, RAG1, ZCCHC13, NKAIN4, EMILIN2, ARMCX4, KIF7, SPDYE4, FCRL4, OR2AT4, NES, TRIM60, ABCB7, OR2A5, PTPRT, ARHGAP36, ABT1, TP53AIP1, TRH, KRTAP10-4, ZBTB34, MGP, ITGAM, GRXCR1, SLC35G1, ABCC8, SPON1, SLC35F4, SLC13A4, PROKR2, FER1L6, BMP10, CCDC200, ATP1A1, FAM107A, FANCE, EHMT1, SETX, OR10V1, REG1A, SLC35A1, OR2D2, SYPL2, PTH2R, DDX53, BNIP5, WFDC2, ATP4A, TBXT, QRFP, CLEC6A, SLC22A23, ANTXR2, STMN4, SLC5A4, HBA1, MEGF10, ADAM21, OR4X2, CHRNB2, COL6A5, MATN3, DEFB116, SOBP, DAPL1, KCNA7, TRIM45, PRR30, ZHX2, PDE6C, GLRA2, CAMK2B, KRTAP5-11, CD3G, ATP5MC2, COL23A1, WDR38, FGF14, MAGEA11, SCNN1B, CYP3A43, MUC12, PCDHB7, SLC45A3, ZNF229, SAMD7, OR10AD1, TRPM6, SPINT3, VRTN, PCDH8, OR13F1, XKR7, SLC9A5, LYPLA1, PCYT1B, CDH18, SLC7A10, TMEM114, RAB8A, ZSCAN5B, WBP2NL, TBXAS1, FGG, MED6, SLCO2B1, PAPOLB, ANKRD33B, RASGRP3, FAM180A, FGL2, GARIN1B, CLUL1, C10orf67, SMIM12, SDR42E1, CCL13, BRS3, SOD3, PCDHB2, BRSK1, SAA4, POMC, OR3A2, KIR2DL1, RFPL4A, GPR139, SPAG6, EVX1, CYP1A2, DEFB118, MLXIPL, GPM6B, NECAB1, TGM7, KIAA1217, OR10G3, OR56B4, LHX4, MEGF9, KCNIP4, ARHGEF6, LAIR1, HTR4, CCL18, KIF4B, MECP2, CCSAP, DGAT2, WNT8B, ANGEL1, SH3KBP1, KCTD17, ABCC12, C6, OR2L13, GUCY2D, TMPRSS6, MPP2, CTXN3, CCDC148, KHDRBS3, NDUFV1, FIGNL1, REC114, PABPC1L2A, TMEM255A, GAB3, KIF1A, MFAP3L, FAM24A, DUX4, CLVS1, SBSN, CFAP20DC, KRTAP24-1, OTOL1, UNC5A, RAD51AP2, SHC3, EPHB2, MEIS3, CHRNA6, KCNJ15, TUBB2B, DEFB127, MCOLN3, TCEAL7, C8orf48, TRHDE, FGF20, SIGLEC12, TMPRSS2, BCOR, COMMD2, STUM, SNX16, ART5, VGLL4, C2CD4C, KRTAP12-3, KLF14, IAPP, SNCAIP, NAT1, FRAS1, CFAP65, ADH4, OR11L1, PAK3, HMGB4, TBX22, SYNGAP1, CCDC3, TOX3, TVP23B, YKT6, GDF6, ACVR1C, TMSB15B, IFNG, CRX, DTX4, SALL1, ANKK1, PITRM1, SLC5A1, MECOM, TEX11, GSTT1, SNTG2, CCIN, ITGAX, TCEAL6, OR56B1, MT4, CLNK, NUP188, TBX21, IQGAP2, ZNF502, CADM4, KBTBD12, OR5AK2, AHDC1, DDC, RNF175, TP53BP1, DPF1, RNF220, NCAN, TNIK, SPINT4, LILRA4, FH, TYR, ARL14EPL, GJA8, OR2A2, POU2F3, MC4R, PRODH2, GHRH, SIGLECL1, CGA, SAMD4A, LAS1L, DIPK1C, RASGRP2, MUC21, WNT5B, DHRS7B, GLRX3, DZIP1, GABRD, PCDH19, KAT5, CPAMD8, SYN3, THSD7B, NR6A1, PITX2, CITED1, TEKT4, SPESP1, CYP4F12, MAP3K13, HBE1, DEFB119, KCNB1, UMOD, UBE2L6, C8orf88, RPS19, NR1H4, PPARA, DEFB124, CRISPLD2, KCNJ4, MOBP, FREM3, THUMPD1, KRT33A, DSC1, RBMXL2, ERN2, CHRDL1, ZP4, ST8SIA3, LPAR1, ST6GALNAC5, ADAMTS14, ASAH2, DIAPH3, BRINP1, RPS4X, HSF5, AGK, GRIK4, HPCAL4, RIMBP2, SLC35G4, LRRC32, LBP, SATB1, OR1F1, RNF150, KRTAP5-5, SCYL3, ACTL9, CKMT1A, NUBPL, CERCAM, SLC22A10, NRXN2, OR9Q1, SAMD3, WHRN, CLK4, POTEA, KIR2DL4, PKD1L2, DMKN, IKZF3, RD3L, SNPH, SYT7, GDAP1, PASD1, SPRY4, HEATR3, FAM156A, CD99, FAM47E, GOLGB1, GPR4, FGF1, LRRC15, ALMS1, SMIM8, ADO, ANKS1B, ATP4B, SCD5, ZNF853, RFX6, TAS2R42, COLQ, CCDC172, FRG1, H2BW1, MRPS33, CACNG7, PPP3R2, DLG3, OR1A1, NHS, GRIK5, ZNF22, OR10A6, WDR33, NDRG2, CD4, SMO, GABRG1, RCAN3, NIPAL2, ABTB3, KIRREL3, CDO1, DOCK10, SLC26A7, MAGEA1, XAGE3, PNMA8B, CLK3, MLLT3, HOXD4, ABCB4, KRTAP12-1, USP17L11, OR4Q3, CEACAM4, ACO1, FEM1A, VSTM1, LRRC47, PPM1E, CTNNBL1, CTXN2, AQP8, GTF3C5, NOTO, CD72, FBXO39, MCEMP1, RLN1, DLGAP4, OR5H14, VSX1, LILRB1, TNP2, TPPP, RGS4, OR2C1, NICOL1, PCDHGC4, SORCS2, OR2J2, ST8SIA1, PIP4K2C, PBDC1, ASIC4, G6PC1, KRTAP10-12, KIAA1210, GCNT7, MTNR1B, CSH2, CHD6, HLA-DQB1, OR1D2, ANKRD63, COL8A1, LMCD1, OR10G4, MRPL19, PKDREJ, KDF1, CRYBB1, KISS1, NIBAN1, FRMD7, JCAD, PNPLA1, KMO, KIF5C, GPSM3, CCR6, CNGB3, OR5B3, TAAR8, DPYSL3, ARSD, CFAP73, CALCR, ENTHD1, WFDC10A, PPFIA3, NTRK2, HTR3C, DRD5, FRMD4B, ZNF45, USP46, BTNL8, IL23R, ATP6V1F, OR5AN1, P2RX2, ANK1, EDARADD, CCDC181, PFDN4, HEPHL1, SHANK1, GMCL2, MLN, FCER2, ABAT, LRRK2, SRRM4, AKTIP, POU3F4, MAN1C1, CHRNA2, OR6T1, MSMB, FEV, LCN15, CSF2RB, ANKRD6, KCNK3, TDRD6, CRLF1, MGAT3, ASMTL, GIMAP7, PTPRR, SLC17A6, MYBPC2, KRT38, PNMA8A, ASB6, XYLB, CRYBB2, USP25, MSGN1, SFXN1, GIMAP4, SYT3, ABR, CLRN1, PKHD1, HLA-DPA1, C1orf87, HHLA1, ACSM1, C8orf33, CEACAM18, BEX4, OR51L1, SYNDIG1L, ZNF71, RNF222, MRPL17, SEC16A, RFPL4AL1, ACHE, KNG1, AGMO, PALM2AKAP2, CH25H, LHFPL7, MPEG1, MYL2, LMX1A, TTC12, LGR6, BDH1, ZNF518B, AADACL3, MINDY3, RAB3IL1, GPR25, GAPT, LYPD8, OR2Z1, POU2AF2, NKG7, SYT9, SGSM1, KLHL34, PRDM7, TMEM121, IFNL2, PRDM12, SRSF6, NBPF10, GABARAPL2, CYP24A1, RNASE2, DOK7, UPK1A, RETN, NLRP2, NFATC2, PAPLN, C5orf58, SSBP3, CYP2J2, ARSF, HLA-G, RBM28, TF, IL3RA, GNG7, STX7, ZNF439, KRTAP4-5, WNT4, LGALS2, ENTR1, BARX2, C9orf152, IGFBPL1, TMSB15A, OR13D1, UXS1, DEFB136, OR6K3, LEF1, TSPAN2, VWA3B, GCSAML, BTNL2, LONRF3, IQCF6, INKA1, ATP1A3, PPP2R5C, MDGA1, FLT1, PMP22, AMIGO1, JCHAIN, KCNU1, FCGBP, SCNN1G, UQCRC2, NCF4, ASPRV1, CYSLTR1, LPCAT1, RBPMS2, SAAL1, METTL21C, TRIM44, SLCO5A1, GBP2, A2ML1, SLC9A4, PELI2, OR4B1, SCHIP1, OAT, CHRNA3, ALG1L2, PIGA, FUT9, PIAS3, ZNF181, KRTDAP, PODN, DEFA3, B3GALT5, MYOC, RMDN2, IL17RD, OR5B17, TMEM266, SLC60A1, DSCAML1, RPS6KL1, ZNF287, LILRA3, BRD3, ADCYAP1, OR4M2, SACK1D, HILPDA, DEFB123, USP14, EVI5L, RANBP17, LRRFIP1, MYO7A, BMI1, GREM2, PWWP3B, MYOD1, SEL1L, NKAIN3, OR56A3, MOXD1, UTS2, TNK2, PLAGL1, RNF130, OR5H15, GHITM, SPMAP2L, CERK, SLC16A10, TRPC5, TRPM2, ZNF358, CCDC136, RSPO4, ZNF484, SCUBE1, ABHD4, ACTN3, IQCF1, CEACAM21, MAP6, ZNF441, TMEM72, EDC3, USP51, LILRB5, EGR4, DIPK2B, THPO, RGS10, SSX3, SLC13A2, KRTAP10-8, ASPDH, KAZN, MERTK, ZNF780B, TIGD2, DRD1, ARFGEF3, MLC1, IGF2BP1, CD84, MAMDC2, CYP7A1, ADA2, CLEC17A, ETNK2, OR2A14, SLC34A1, PLCE1, PIANP, OS9, NCR1, GPR85, RASL12, MYRIP, NOS1, PIGR, BMS1, PTH, FOXP3, MMP27, MOV10L1, ELAPOR1, NPAS4, SULT1C2, CLDN8, ZNF362, CGN, ECRG4, KNDC1, XAF1, ISOC2, KLHL4, CD300E, ADAMTS3, ILDR1, CBLL2, ZFR, LINGO2, JADE3, ERICH6, GHSR, SV2A, CSF1, SFTPA2, WNT6, TM9SF4, SPINK2, CRAT, ARMCX1, NRG1, SUPT20HL1, PRELID3A, ZNF462, TSPAN3, SLC4A3, REG3G, JPH1, KCNH6, NXPH3, BSN, TEX47, OPRK1, LHFPL4, FCHO1, SLC61A1, MAPKAPK2, GPR6, KCNQ1, CIB4, SIX6, FIMP1, OLFM4, ISOC1, SHE, OR10T2, PMF1-BGLAP, GPHRB, RNF157, MRPS23, CARTPT, SLFN13, MUC17, TENT5D, KLHL32, SULT2A1, GJB1, LRRC55, WNT10B, KRTAP10-9, HEPACAM, ICAM2, AKNAD1, TSSK1B, ZNF862, CHL1, IQUB, GNG8, OR52A5, TMEM158, SLC7A3, SEM1, MRGPRX4, PGF, OR52B4, MOCS1, OTOA, CAPN5, EEF1A2, LRCH2, LMO1, MUC22, SSTR5, ADAMTS7, ADAM20, DTX1, RTN1, CYB5R1, MTCH2, CD101, SMCO4, DDX31, OR4D5, GBP6, FAM20A, ZNF280A, TFDP3, TMEM31, C10orf53, DCAF5, EFCC1, KRTAP10-10, SIGLEC6, ALDOB, OR2V1, ABCC9, CAMKV, NOVA2, PAQR3, RAB36, CEACAM7, PYGO1, PSMC1, BHMT, FNTB, USP26, SYVN1, GABRR3, IGFL4, CLIC5, DPPA5, RADX, C19orf84, CMIP, STXBP1, CXCL9, SLC2A8, NPHS1, SURF4, VLDLR, ACSM6, NLRP9, KRTAP4-7, LCN10, KCNMB3, GTF2A1L, BEST2, FCRLA, MAP1A, SH3BGRL2, GAGE10, DLD, RNF17, SCN9A, CMKLR1, PRRT4, CCL3, OR4D10, MYBPC3, OR4D11, UBAC1, KY, FARP1, OR52J3, TPH1, FBN3, CRIPTO, TPPP2, RGR, E2F3, NYNRIN, IFNL1, PCDHB14, OXR1, MT1F, CBX7, RESP18, GPR83, PCDH1, RGL1, SYNM, RBIS, LRRC3C, TANGO2, OTP, NXPH4, HCRTR2, CCK, RNF113B, PCDHGA12, TTYH1, CCDC184, GJD2, PLEKHA1, CACHD1, NRROS, SYNGR1, TAAR5, NFASC, KCNC3, POU4F2, SLC25A18, PFKFB3, TCTN3, IGFL3, ZAP70, NHP2, TUBA3C, INSM1, OLFM2, NOX4, LILRA5, PIK3R1, SMARCD3, CDK5RAP2, RAB3C, CCR8, LIMS2, KRTAP10-3, RADIL, CD244, CLTRN, PTPRM, OR13C9, GSTP1, DLG2, AP1G2, ANO4, TMOD1, CHST9, CROCC, TAS2R60, LINGO4, ENPEP, PCDHB6, LDAH, RNF2, PLEKHB1, CRYBA2, SASH3, LILRB2, C3orf22, CEACAM8, PPFIBP2, ITGB2, ELAC2, COL18A1, DNAJB8, YWHAQ, LHFPL5, QSOX2, CLDN10, SAMTOR, BPI, IRAG1, ADGRF5, KDM5C, IFNL4, GPR68, PDE4DIP, GATA1, CCDC63, PAGE2, CREB5, TSLP, DPPA3, SIGLEC10, SYK, COL14A1, REG1B, RASAL3, ST18, LRP12, CD276, ACP7, MIA3, HOMER1, BTBD10, CYP2F1, CCDC80, IL18R1, MYO3A, ARHGEF15, ROPN1B, FMO5, ARRDC4, EMX1, COL1A1, CYP4A11, GARIN3, FOLR3, EPB42, THBS2, NBPF1, STK32A, STXBP3, RFX4, LRIG1, TAAR1, AP1S1, FOXG1, TP73, COP1, ARMC3, HNF1B, RUBCNL, OR4D1, KIAA0232, GSTA1, L3MBTL1, CARD11, IGF2BP2, FOXB1, SHISA2, TCEAL8, SLITRK3, FEM1B, TAF1L, HNF4A, PTH2, BHLHE41, LRIT3, ARHGEF26, OR4K1, HVCN1, CYP4F22, COL4A1, SLC1A3, ANKLE2, GSX2, CCDC30, RGMB, SERPINI2, CPEB1, RUNX3, TOR4A, MB21D2, OR4K13, DACH2, TTLL11, JAM3, THBS1, PNOC, FOXD1, NKX1-2, CST11, SMPD3, TRMO, C22orf42, SYN1, SPTSSB, NRXN1, TPM4, CIZ1, BDP1, TPST2, SEMG1, MPC1, USP31, IGLL1, GPR21, ZNF608, GPR101, KCNJ1, SLCO6A1, ZFR2, KIAA1614, TOX2, KRTAP10-11, ZNF705B, ATRNL1, CTNNA3, ARHGAP44, PCSK6, VGF, NTNG2, SMTNL1, KCND3, SCGB1C1, FAM3B, SLC6A4, DMRT1, TLR2, VAMP7, RIMS2, GTSF1L, FOXI3, CBX8, TBATA, PBX3, SSTR2, MPO, KRT37, PAX4, MMP19, HEY2, PSMD3, TIMP3, KCNN1, RFTN1, CASR, ATCAY, FATE1, MYOZ3, LZTFL1, CLCN4, HOXC13, SNX32, HYLS1, CELF6, GRK3, HTR2C, C2orf72, ANGEL2, EEIG1, TMEM40, NMRK2, NRIP3, SLN, HTR3D, TPTE, APOD, CACFD1, AQP12B, MTA3, FLT4, FCRLB, ATP6V1C2, TMEM200A, ALX3, CNTFR, CPNE6, FFAR2, GREB1, GDF3, APBB1, TMEM255B, EHD3, HACE1, KRTAP9-2, PAIP2B, WNK2, SEMA6A, TSPEAR, TMEM132D, WFDC6, TBC1D3, CALCB, CD33, ADAMTS13, VWA5B2, TMEM74, OR51F2, PTBP2, SLFN14, SELE, CCL28, OR51A2, ZNF672, CELF3, AGAP2, DEFA6, HS6ST3, CLEC4D, CETN1, OR2G3, TMEM202, LPAR3, COL2A1, IGSF9B, OPRL1, CD8A, CD300LD, IRS4, BDNF, NLGN1, DMRTB1, KCNQ3, ADH7, PDE2A, IRGM, CYP2C8, SSX7, FCGR1A, OR2W3, DCLK1, MAP2K4, BICDL1, TWIST1, CLEC4C, CFAP263, DSG1, ABHD12B, TIAM1, GPR88, TPTE2, DEFA5, ZNF250, KRTAP10-5, KRTAP12-2, SLC14A2, GCM2, OPN1SW, TCF4, ALOX5, MOG, HIPK1, ALK, ANKRD36, TMEM229A, NRDE2, DGUOK, LRP3, PCDHGB3, ODF2, LTA, OR52E4, OR10H5, NSG1, MS4A1, GZMH, GSPT2, DAGLA, ERICH6B, TTBK1, PDPN, CRABP1, MRPS5, MANBAL, MX2, ZNF883, TCERG1L, ABCA13, MAP3K15, PRKG1, GPRIN2, DYDC2, CCM2L, LRRC4B, TKTL2, RASGEF1A, CD5L, KRTAP3-3, BICDL2, VSTM5, VPREB1, OR11H4, TAS2R16, DISP3, SIX2, FKBP4, ADIPOQ, TRARG1, TGM5, ZNF579, USP6, PATE1, CCSER2, SPIN3, NDUFA1, SPECC1, ZFP62, TWF1, PIK3C3, SPMAP2, PRKCE, ILKAP, IL11, CNDP2, TNRC18, ZNF746, C8orf34, CRH, MC5R, CHAT, TAS2R1, FBXO40, TMEM8B, ZNF74, OR4X1, RUNX1, TMEM177, COMMD5, SLC8A3, TAAR9, SATB2, GPR15, CEACAM6, KCNJ2, CBFA2T3, BAGE, QTRT1, CNGA2, ASAH1, ZBTB45, F2RL2, EMID1, HUWE1, PRSS3, LAIR2, PRDM14, AXIN2, CSRP3, TMEM174, MAGEB17, RALGPS1, SLC24A5, TERF1, SOX5, GNAT2, CCZ1B, CHRDL2, SLC7A14, GOLGA8A, NR1I3, GRM8, HCN4, SYBU, USP17L2, RRBP1, KRTAP13-4, ZMAT4, ST6GALNAC6, TFF1, USP22, KRTAP10-2, LCN9, ATP13A4, C1QTNF4, CDC16, OR6X1, SLC22A6, PRSS12, SORD, CSH1, KIRREL2, POGK, GIMAP8, ELFN1, OR2F1, HTR5A, NBPF15, CCR7, EMILIN1, KRTAP5-6, HELB, NPPB, VANGL1, COL15A1, AKAP3, IZUMO2, OR5H2, PARVG, ESR2, PACC1, BLACAT1, DUSP4, CYP4F2, PPP2R2C, PLP1, GPR119, ZKSCAN3, RAB14, FCAR, MCCD1, ATF3, ZNF175, OR52N4, DISP2, FRRS1L, SLC22A14, LAMC3, FAM181B, SLC15A5, TMEM59L, FYCO1, HOXD3, ODAPH, OR9I1, WFDC9, PLXNC1, TPD52L3, KRTAP10-7, OR4K2, ALPL, OR3A1, CWH43, SPSB4, IRF5, SCAND3, SLC17A7, PCDHB12, STON1-GTF2A1L, IGLL5, EIF5AL1, PPDPF, GPR61, OSR1, TBKBP1, CDS1, ATG4C, OR52A1, MYCN, OR1G1, OTOP1, HJV, HTR3E, GYG2, HTR1E, PDE4A, CFAP161, ACSF3, SCAMP5, IGFL1, RDH16, PTPRN, SLC16A2, BCAT1, OR10W1, CR2, CDKN3, ANK2, CHAC1, BAALC, TBX5, MCF2L, APOOL, PIK3R6, ZSCAN25, GALNTL5, DSCAM, KCNE3, RNASE9, PLBD1, GPR173, GJB2, PIK3C2G, OPRD1, KLHDC8A, GJC3, CCKAR, DAD1, MAPRE3, CDH26, LSR, AQP10, ABL1, INSM2, TNIP3, NOL4, AFP, PCDHGA1, OR10G2, TSHB, TECTB, DNAJC28, KNL1, MICAL2, PGA3, PRR29, NFIX, TMEM170B, SBSPON, KRTAP9-4, ANO1, OR2S2, TRMT61B, TRAF6, TACR1, SEMG2, MYO5A, AADAT, UBL4B, KCP, CACNA1A, TARP, GBP4, MYH8, ARL5A, KIF12, MAGEA8, OR4N5, PABPN1L, PLPPR5, CXCL10, ACSS1, RUNX1T1, ZNF597, ALKBH3, OR5AU1, CABS1, CLYBL, USP50, CACNG5, MAGEH1, CABP5, IGSF10, SRPRB, SLC39A3, CSF1R, GAS7, PHF21B, TRIM43, C1orf94, HOXD1, MMD2, PERP, OR4K17, C1QTNF2, UCK1, NLRP13, FAHD2B, RAB6C, SDHAF3, OC90, SLC9A2, LMOD1, NKAIN1, KRTAP10-1, EML5, GARIN6, OR6A2, MSI1, SLC13A5, DUSP12, TMEM225B, CTAG2, DYSF, TARS3, RTBDN, ITPRID1, GLT1D1, IREB2, CHRM4, SLC6A17, BCDIN3D, XYLT1, TTC16, SLAIN1, SIX1, NXPE1, ZBTB24, ZNF264, RNASE11, LDHAL6A, OR4D9, RLN2, OR6B3, OR2K2, OR4N2, FAM110B, CYP2A13, UCN3, DNAJC13, FBXW8, TUB, FIBCD1, OR2AG1, MCF2, ZPBP2, NDUFB7, PDE1C, FTCD, EML4, SEMA4A, CALY, DENND2A, MYO1H, GJA5, MRGPRX2, SH3BGR, LRRC10, SOX6, ABCG5, FIGLA, RAB6A, SPG11, CD99L2, DIPK1B, OR52W1, TULP1, MAL, GALC, GPR32, PCDHGA7, CLEC4E, TAAR6, OR4E2, CEACAM3, NFATC1, AMER3, OR6S1, ZNF69, GPR78, NOS3, NUAK2, CDH17, CD200R1, HEMK2, CALCA, GOLGA8J, EBI3, EPPIN-WFDC6, ARID3C, PATE4, EFCAB3, DDX20, A4GNT, GNGT2, SSTR3, RALGAPB, ENTPD1, ETV4, GALNT14, HS3ST3A1, LPIN1, PATL2
